Source: Rummagene, which extracts columns of genes from supplementary tables. Genes are given as human symbols even where the study used another organism, and not in the table's order.

Genes (227): SPTBN1 EP300 PDE1A KCNK10 SLC38A3 RGS4 CASP2 TNS1 SPTLC1 NHERF2 ITPRIP HTRA2 RNF11 ACVR2B SV2A STRN DCAF7 NXPH3 DDX3X RASD2 SLC5A3 GRIA3 NMNAT2 SLC12A6 THRB OSBP BCAM SOX5 ASCC2 TTBK1 GAB2 LRRC4 SCN4B ITGA5 VANGL2 PDE7B PPARA NECTIN1 DAG1 COL1A2 GCNT1 KCNN3 CCNT2 SUFU LPL NRP2 ETNK1 SDC3 DFFA TNKS CRY2 CHFR TRAK2 IQSEC1 UBN1 FAM107A PTEN PITPNM2 NR2C2 SLC7A1 NNAT PTPRD KCNK3 SORBS1 SLC17A5 SPOCK2 AGGF1 TAOK1 ANP32A TUBB4A SLC16A2 CACNA1C MIB1 ADAM19 SLC16A6 RGS6 ONECUT2 ADIPOR2 CREB1 MFHAS1 PTGER4 DCX TRPS1 TLCD3A FOSL2 QKI WASF3 CAV2 HIP1 CAMK2A UBASH3B CNKSR3 LZTR1 TGM2 POU2F2 DLGAP2 BAIAP3 GRIK3 LRRC7 ALKBH1 SH2B3 MAFK TSHZ2 PCYOX1 MBP NFIX GPR153 PACS1 ZHX3 ARHGAP32 RPS6KA5 MAP3K20 SHE ITGA3 ACVR1B BAZ2A TIA1 DPYSL3 YWHAG HAND1 NR3C1 PEX26 RAB8B MDGA1 IL6R IKZF2 NCOA7 RUNX1T1 CAMKK2 CLCC1 BAG1 SSH2 ADRB1 ABCA2 BSN FGF23 PDE5A HOXB8 MEF2D CUL3 LMO3 PRKAR2B NFASC NFIA SLC5A7 PDE10A MED1 BMPR2 SETBP1 RCAN1 TWSG1 INPP5J PPIE CNTFR STK40 RORC RHO GRIN1 SEPTIN3 GLRA1 DOK4 AFF1 GLS SGK1 SGMS2 PDGFB NT5E APOLD1 MINK1 KMT2D PDCD6IP POU6F1 FGF11 MAP3K13 AXL GRID1 NEO1 PLAGL2 CCNE2 THTPA CDKN1C PDE4D GNAL CDC42EP3 GCG SPTBN4 RAVER1 PHF21A PAPPA NDST1 CHRM1 RFX1 APBB2 PFN2 CAVIN2 OLFM3 SORCS1 RAB11FIP5 EPAS1 EFNA5 SOX6 LSAMP EFNB3 CDKN1A THRA SH3GLB1 MLLT3 NOVA1 SLC6A20 NFIB ELAVL2 GRB2 TWF1 TUB RORA SEMA6A SIRT2 RUFY1 PAX3 ORAI2 CNR1 UPF2 SELENOI ZDHHC7 SYT2 AMER1 CLCN6
Column: 13229_2017_117_MOESM1_ESM.xlsx-ST11_227commonTargetsInMandFreg-ST11_227_common_targets_between_Female_and_Male_Regional_Analysis
Caption: the 8 sncRNAs regulated in STS of ASD males compared to control males (Fig. **1**)  Supplementary Data Tables. Table S1. sncRNA differentially expressed in ASD-STS vs CTRL-STS. Table S2. sncRNA differentially expressed in ASD-PAC vs CTRL-PAC. Table S3. Female (F) ASD Regional Analysis. F_ASD-STS vs F_ASD-PAC. Table S4. Female (F) controls (CTRL) regional analysis. F_CTRL-STS vs F_CTRL-PAC. Table S5. Male (M) ASD regional analysis. M_ASD-STS vs M_ASD-PAC. Table S6. Male (M) controls (CTRL) regional analysis. M_CTRL-STS vs M_CTRL-PAC. Table S7. Summary of putative target analyses. Table S8. Pathway analysis of putative targets of the mature miRNA from the PAC analysis in females. Table S9. Pathway analysis of putative targets of the mature miRNA from the PAC analysis in males. Table S10. Pathway analysis of putative targets of the mature miRNA from the STS analysis in females. Table S11. 227 common targets between female and male regional analyses. Table S12. Pathway analysis of putative targets of the mature miRNA from the female regional analysis. Table S13. Pathway analysis of putative targets of the mature miRNA from the male regional analysis. Table S14. Pathway analysis of putative targets of the mature miRNA from the female regional analysis: immune pathways. Table S15. Pathway analysis of putative targets of the mature miRNA from the male regional analysis: immune pathways. Table S16. Pathway analysis of putative targets of the mature miRNA from the female regional analysis: Neurotransmitter and other nervous system signaling pathways. Table S17. Pathway analysis of putative targets of the mature miRNA from the male regional analysis: neurotransmitter and other nervous system signaling pathways. Table S18. Pathway overlapping between our male regional analysis and the male-enriched pathways from Ziats and Rennert (Ref 15). Table S19. Seventy-four ASD-implicated genes amongst the 1382 putative targets of the miRNAs from the female regional analysis. Table S20. Canonical pathway enriched in the 74 ASD-implicated genes from the predicted targets in the female regional analysis Table S21. Targets overlapping between our analysis and the sexually dimorphic mRNA from Werling et al, Nature Communications, 2016; Supplementary Material: ncomms10717-s2. Table S22. Pathway overlapping between our male and female regional analysis and pathways were derived based on combined sexually dimorphic mRNAs from Werling et al, Nature Communications, 2016; Supplementary Material: ncomms10717-s2. (XLSX 130 kb)

Genes (74): GSN RIMS3 DLX2 GPR85 FOXP1 CTNND2 DCX MED1 HDAC4 ARNT2 SCN1A GRID2IP GRPR KCND2 CUL3 SCN2A AVPR1A SCN7A HOMER1 ROBO2 AFF2 AFF4 FOXP2 RERE CNR1 HOXA1 DDX3X PTPN11 AR SDC2 AGAP1 DAPK1 BCL11A AGTR2 DLGAP2 RAB11FIP5 GAP43 CTTNBP2 GRID1 ACHE GALNT13 RBFOX1 JAKMIP1 AGBL4 PTEN EPS8 CSMD1 ANKS1B GRIK3 RELN DNM1L DISC1 SCN5A FOXG1 SATB2 GAN DYRK1A HSD11B1 IL16 RIMS1 ANK3 ATRX RASSF5 DMD ROBO1 EP300 FMR1 HERC2 GRIN1 ARX EN2 ACTN4 HLA-A RORA
Column: 13229_2017_117_MOESM1_ESM.xlsx-ST19_74ASD-implicatedGenesFreg-ST19_74_ASD-implicated_Genes_Amongst_the_1_382_Putative_Targets_of_the_miRNAs_from_the_Female_Regional_Analysis

Genes (5): PCDH11Y KDM5C CDC42EP3 CD99 NLGN4Y
Column: 13229_2017_117_MOESM1_ESM.xlsx-ST21_mRNAoverlapWithWerling2016-Unnamed_2

Genes (57): EDNRA SLC7A11 COL6A2 TGFBR3 TGM2 AGPAT3 LEF1 UNC5B EIF6 ARHGAP29 BTG2 DUSP1 DDX3X SLC6A20 PCDH11Y STS CD34 CLDN11 SLC24A3 NID1 SSTR1 SUN1 ELK3 IKBKB EGR1 SMG1 SLCO2B1 CD93 STK4 SLC4A10 FKBP1A SCN9A NGFR CAPRIN2 CAVIN2 STX7 LMO3 GJC1 DYNLL2 ACTN4 VASH1 LGI1 RAB6B ITGA5 EPAS1 ABCC5 COL1A2 STX2 MYL9 CCN2 APOLD1 COL1A1 CCNL2 TIA1 COL3A1 NLGN4Y MFN1
Column: 13229_2017_117_MOESM1_ESM.xlsx-ST21_mRNAoverlapWithWerling2016-Unnamed_4

Paper: PMC5294827
